Paper: PMC8204302
Gene lists read by software from the paper's tables and supplementary files (Rummagene). Names were converted to human gene symbols, whatever the organism studied; row order is not kept.

Column: 41585_2021_Article_477.nxml--Genetic_variant
Genes (12): IRF7, HSPA1B, CXCR1, TLR2, TLR4, CXCL8, PTX3, IL10, CCL5, NLRP3, IRF3, VDR
